Gene lists read by software from the paper's tables and supplementary files (Rummagene). Names were converted to human gene symbols, whatever the organism studied; row order is not kept.

Genes (961): ABAT, ABCA10, ABCA13, ABCA7, ACE, ACHE, ACTN4, ADA, ADAMTS18, ADARB1, ADCY3, ADCY5, ADK, ADNP, ADORA2A, ADORA3, ADRB2, ADSL, AFF2, AFF4, AGAP1, AGAP2, AGBL4, AGMO, AGO1, AHDC1, AHI1, AKAP9, ALDH5A1, ALOX5AP, AMPD1, AMT, ANK2, ANK3, ANKRD11, ANKS1B, ANXA1, AP1S2, APBA2, APBB1, APC, APH1A, AR, ARHGAP11B, ARHGAP15, ARHGAP24, ARHGAP32, ARHGAP5, ARHGEF10, ARHGEF9, ARID1B, ARNT2, ARX, ASAP2, ASH1L, ASMT, ASPM, ASS1, ASTN2, ASXL3, ATP10A, ATP1A1, ATP1A3, ATP2B2, ATP6V0A2, ATP8A1, ATRNL1, ATRX, ATXN7, AUTS2, AVP, AVPR1A, AVPR1B, AZGP1, BAIAP2, BAZ2B, BBS4, BCAS1, BCL11A, BCL2, BDNF, BICDL1, BIN1, BIRC6, BRAF, BRCA2, BRD4, BST1, BTAF1, C12orf57, C15orf62, C4B, CA6, CACNA1A, CACNA1B, CACNA1C, CACNA1D, CACNA1E, CACNA1G, CACNA1H, CACNA1I, CACNA2D1, CACNA2D3, CACNB2, CADM1, CADM2, CADPS2, CAMK2A, CAMK2B, CAMK4, CAMSAP2, CAMTA1, CAPN12, CAPRIN1, CARD11, CASK, CC2D1A, CCDC88C, CCDC91, CCNG1, CCT4, CD276, CD38, CD44, CD99L2, CDC42BPB, CDH10, CDH11, CDH13, CDH22, CDH8, CDH9, CDK13, CDKL5, CDKN1B, CECR2, CELF4, CELF6, CEP135, CEP290, CEP41, CGNL1, CHD1, CHD2, CHD3, CHD5, CHD7, CHD8, CHKB, CHMP1A, CHRM3, CHRNA7, CHRNB3, CHST5, CIB2, CIBAR2, CIC, CIMAP1D, CLASP1, CLN8, CLSTN2, CLSTN3, CLTCL1, CMIP, CNGB3, CNKSR2, CNOT3, CNR1, CNR2, CNTN3, CNTN4, CNTN5, CNTN6, CNTNAP2, CNTNAP3, CNTNAP4, CNTNAP5, COL28A1, COP1, CPEB4, CPT2, CREBBP, CSMD1, CSNK1D, CSNK1E, CTCF, CTNNA3, CTNNB1, CTNND2, CTTNBP2, CUL3, CUL7, CUX1, CUX2, CX3CR1, CXCR3, CYFIP1, CYLC2, CYP11B1, DAB1, DAGLA, DAPK1, DAPP1, DCTN5, DCUN1D1, DCX, DDC, DDX11, DDX3X, DDX53, DEAF1, DENR, DEPDC5, DGKZ, DHCR7, DIAPH3, DIP2A, DIP2C, DIPK2A, DISC1, DIXDC1, DLG1, DLG4, DLGAP1, DLGAP2, DLX1, DLX2, DLX6, DMD, DMPK, DMXL2, DNAH10, DNAH17, DNAH3, DNAJC19, DNER, DNM1L, DNMT3A, DOCK1, DOCK10, DOCK4, DOCK8, DPP10, DPP4, DPP6, DPYD, DPYSL2, DPYSL3, DRD1, DRD2, DRD3, DSCAM, DST, DUSP15, DUSP22, DVL3, DYDC1, DYDC2, DYNC1H1, DYRK1A, EBF3, EEF1A2, EFR3A, EGR2, EHMT1, EIF3G, EIF4E, EIF4EBP2, ELAVL2, ELAVL3, ELOVL2, ELP4, EML1, EMSY, EN2, EP300, EP400, EPHA6, EPHB2, EPHB6, EPPK1, EPS8, ERBB4, ERBIN, ERG, ERMN, ESR1, ESR2, ESRRB, ETFB, EXOC3, EXOC5, EXOC6, EXOC6B, EXT1, F13A1, FABP3, FABP5, FABP7, FAM135B, FAM47A, FAN1, FAT1, FBN1, FBXO11, FBXO15, FBXO33, FBXO40, FCRL6, FER, FEZF2, FGA, FGD1, FGFBP3, FHIT, FLT1, FMR1, FOXG1, FOXP1, FOXP2, FRK, FRMPD4, GABBR2, GABRA1, GABRA3, GABRA4, GABRA5, GABRB1, GABRB3, GABRG3, GABRQ, GAD1, GADD45B, GALNT13, GALNT14, GALNT8, GAN, GAS2, GDA, GGNBP2, GIGYF1, GIGYF2, GLIS1, GLO1, GLRA2, GNA14, GNAS, GNB1L, GOLM2, GPC4, GPC6, GPD2, GPHN, GPR139, GPR37, GPR85, GPX1, GRIA1, GRID1, GRID2, GRID2IP, GRIK2, GRIK3, GRIK4, GRIK5, GRIN2A, GRIN2B, GRIP1, GRM1, GRM5, GRM7, GRM8, GRPR, GSK3B, GSN, GSTM1, GTF2I, GUCY1A2, HCFC1, HDAC3, HDAC4, HDAC6, HDLBP, HECTD4, HECW2, HEPACAM, HERC2, HIVEP3, HLA-A, HLA-B, HLA-DRB1, HLA-G, HMGN1, HNRNPH2, HNRNPU, HOMER1, HOXA1, HOXB1, HRAS, HS3ST5, HSD11B1, HTR1B, HTR2A, HTR3A, HTR3C, HTR7, HUWE1, HYDIN, ICA1, IFNG, IL16, IL17A, IL17RA, IL1R2, IL1RAPL1, IL1RAPL2, IL6, ILF2, IMMP2L, INPP1, INTS6, IQGAP3, IQSEC2, IRF2BPL, ITGA4, ITGB3, ITGB7, ITPR1, JAKMIP1, JARID2, JMJD1C, KANK1, KAT2B, KAT6A, KATNAL1, KATNAL2, KCNB1, KCND2, KCND3, KCNJ10, KCNJ12, KCNJ15, KCNJ2, KCNK7, KCNMA1, KCNQ2, KCNQ3, KCNT1, KCTD13, KDM4B, KDM4C, KDM5B, KDM5C, KDM6A, KDM6B, KHDRBS2, KIAA1586, KIF13B, KIF14, KIF5C, KIRREL3, KIT, KLC2, KLF16, KMT2A, KMT2C, KMT2E, KMT5B, KPTN, KRR1, KRT26, LAMA1, LAMB1, LAMC3, LEO1, LEP, LILRB2, LIN7B, LMX1B, LPL, LRBA, LRFN2, LRFN5, LRP2, LRP2BP, LRPPRC, LRRC1, LRRC4, LRRC7, LZTR1, LZTS2, MACROD2, MAL, MAOA, MAOB, MAP2, MAPK12, MAPK3, MARK1, MBD1, MBD3, MBD4, MBD5, MBD6, MBOAT7, MCC, MCM4, MCM6, MCPH1, MDGA2, MECP2, MED12, MED13, MED13L, MEF2C, MEGF10, MEGF11, MEIS2, MET, MFRP, MIB1, MNT, MOCOS, MRTFB, MSANTD2, MSN, MSR1, MTF1, MTHFR, MTOR, MTR, MTX2, MUC12, MUC4, MYH10, MYH4, MYO16, MYO1A, MYO1E, MYO5A, MYO5C, MYO9B, MYOZ1, MYT1L, NAA15, NAALADL2, NACC1, NAV2, NBEA, NCKAP1, NCKAP5, NCKAP5L, NCOR1, NDUFA5, NEFL, NELL1, NEO1, NEXMIF, NF1, NFIA, NFIB, NINL, NIPA1, NIPA2, NIPBL, NLGN1, NLGN2, NLGN3, NLGN4X, NLGN4Y, NOS1, NOS1AP, NOS2, NPAS2, NR1D1, NR2F1, NR3C2, NR4A2, NRCAM, NRP2, NRXN1, NRXN2, NRXN3, NSD1, NSMCE3, NTNG1, NTRK1, NTRK3, NUAK1, NUDCD2, NUP133, NXPH1, OCRL, OFD1, OPHN1, OPRM1, OR1C1, OR2M4, OR2T10, OR52M1, OTUD7A, OTX1, OXT, OXTR, P2RX5, P4HA2, PACS1, PACS2, PAH, PAK2, PARD3B, PATJ, PAX5, PAX6, PCCB, PCDH10, PCDH11X, PCDH15, PCDH19, PCDH8, PCDH9, PCDHA1, PCDHA10, PCDHA11, PCDHA12, PCDHA13, PCDHA2, PCDHA3, PCDHA4, PCDHA5, PCDHA6, PCDHA7, PCDHA8, PCDHA9, PCDHAC1, PCDHAC2, PCDHGA11, PDCD1, PDE1C, PDE4A, PDE4B, PDZD4, PECR, PER1, PER2, PEX7, PGLYRP2, PHF2, PHF3, PHF8, PHIP, PHRF1, PIK3CG, PIK3R2, PINX1, PITX1, PLAUR, PLCB1, PLCD1, PLN, PLXNA3, PLXNA4, PLXNB1, PNPLA7, POGZ, POLA2, POMGNT1, POMT1, PON1, POT1, POU3F2, PPFIA1, PPM1D, PPP1R1B, PPP1R3F, PPP2R1B, PPP2R5D, PREX1, PRICKLE1, PRICKLE2, PRKCB, PRKD1, PRKDC, PRKN, PRODH, PRPF39, PRSS38, PRUNE2, PSD3, PSMD10, PTBP2, PTCHD1, PTEN, PTGER3, PTGS2, PTK7, PTPN11, PTPRB, PTPRC, PTPRT, PVALB, PXDN, PYHIN1, QRICH1, RAB11FIP5, RAB2A, RAB39B, RAB43, RAD21L1, RAI1, RANBP17, RAPGEF4, RASSF5, RB1CC1, RBFOX1, RBM27, RBM8A, RBMS3, REEP3, RELN, RERE, RFX3, RGS7, RHEB, RHOXF1, RIMS1, RIMS3, RIT2, RLIM, RNF135, RNF38, ROBO1, ROBO2, RORA, RPL10, RPP25, RPS6KA2, RPS6KA3, SAE1, SAMD11, SASH1, SATB2, SBF1, SCFD2, SCN1A, SCN2A, SCN4A, SCN5A, SCN7A, SCN8A, SCN9A, SCP2, SDC2, SDK1, SEMA5A, SERPINE1, SETBP1, SETD1B, SETD2, SETD5, SETDB1, SETDB2, SEZ6L2, SGSM3, SH3KBP1, SHANK1, SHANK2, SHANK3, SHOX, SIK1, SIN3A, SLC12A5, SLC16A3, SLC16A7, SLC1A1, SLC22A15, SLC22A9, SLC24A2, SLC25A12, SLC25A14, SLC25A24, SLC25A27, SLC25A39, SLC27A4, SLC29A4, SLC30A5, SLC33A1, SLC35A3, SLC38A10, SLC39A11, SLC4A10, SLC6A1, SLC6A3, SLC6A4, SLC6A8, SLC7A3, SLC7A5, SLC7A7, SLC9A6, SLC9A9, SLCO1B3, SLIT3, SLITRK5, SMAD4, SMARCA2, SMARCA4, SMARCC2, SMC3, SMG6, SNAP25, SND1, SNRPN, SNTG2, SNX14, SNX19, SOD1, SOX5, SPARCL1, SPAST, SPP2, SRCAP, SRD5A2, SRGAP3, SRRM4, SRSF11, SSRP1, ST7, ST8SIA2, STAG1, STAT1, STK39, STX1A, STXBP1, STXBP5, STYK1, SUCLG2, SYAP1, SYN1, SYN2, SYN3, SYNCRIP, SYNE1, SYNGAP1, SYNJ1, SYT1, SYT17, SYT3, TAF1C, TAF1L, TAF6, TAFA2, TAFA3, TANC2, TAOK2, TBC1D31, TBC1D5, TBL1X, TBL1XR1, TBR1, TCF20, TCF4, TCF7L2, TDO2, TECTA, TERB2, TERF2, TERT, TET2, TGM3, TH, THAP8, THBS1, THRA, TLK2, TM4SF19, TMLHE, TNIP2, TNN, TNRC6B, TOMM20, TOP1, TOP3B, TPH2, TPO, TRAF7, TRAPPC9, TRIM33, TRIO, TRIP12, TRPC6, TRPM1, TSC1, TSC2, TSHZ3, TSN, TSPAN17, TSPAN7, TSPOAP1, TTN, TUBGCP5, TYR, UBE2H, UBE3A, UBE3B, UBE3C, UBL7, UBN2, UBR5, UBR7, UNC13A, UNC79, UNC80, UPB1, UPF2, UPF3B, USH2A, USP15, USP45, USP7, USP9Y, UTRN, VASH1, VDR, VIL1, VIP, VLDLR, VPS13B, VSIG4, WAC, WDFY3, WDR26, WDR93, WNK3, WNT1, WNT2, WWOX, XIRP1, XPO1, YEATS2, YTHDC2, YWHAE, ZBTB16, ZBTB20, ZC3H4, ZMYND11, ZNF18, ZNF292, ZNF385B, ZNF407, ZNF462, ZNF517, ZNF548, ZNF559, ZNF626, ZNF713, ZNF774, ZNF8, ZNF804A, ZNF827, ZSWIM5, ZWILCH
Column: 13073_2023_1210_MOESM2_ESM.xlsx-TableS9-Autism_Spectrum_Disorder

Genes (489): ABCA13, ABCB1, ABCB4, ACADS, ACE, ACTB, ADARB1, ADCY2, ADCY3, ADCY8, ADCYAP1, ADM, ADRA1A, ADRA2C, ADRB2, AFG1L, AGT, AHI1, AKAP10, AKR1C3, AKR1C4, AKT1, AKT2, ALDH2, ALOX12, ANK3, ANKK1, APOD, APOE, APP, ARHGEF10, ARRB2, ARTN, ASMT, ASTN2, ATF4, ATF5, ATP1A1, ATP1A2, ATP1A3, ATP2A2, AVP, AVPR1B, BAG1, BCHE, BCL2, BCL9, BCR, BDKRB2, BDNF, BHLHE40, BHLHE41, BID, BMAL1, BMAL2, BRCA2, BRD1, C9orf72, CACNA1A, CACNA1B, CACNA1C, CACNB2, CACNG5, CALB1, CALCA, CALM2, CALR, CAMK2A, CARTPT, CASP8, CBS, CCKAR, CCL2, CDH17, CDH7, CHMP1B, CHRFAM7A, CHRM2, CHRM3, CHRNA2, CHRNA6, CHRNA7, CHRNB3, CLEC10A, CLOCK, CNR1, CNR2, CNTN4, CNTN6, CNTNAP2, COMT, CREB1, CREBBP, CREM, CRH, CRHBP, CRHR1, CRHR2, CRY1, CRY2, CSMD1, CSNK1D, CSNK1E, CSRP1, CTLA4, CTNND2, CUX2, CXCL8, DAO, DAOA, DAZAP1, DBH, DBN1, DBNL, DCLK1, DCTN5, DDC, DGKB, DGKH, DIO2, DISC1, DKK4, DLG2, DLG3, DLG4, DLX1, DNAH8, DNAJB1, DNMT1, DOCK9, DOK5, DORIP1, DPYSL2, DRD1, DRD2, DRD3, DRD4, DRD5, DSCAM, DTNBP1, DUSP6, EGR2, EGR3, EHHADH, ERBB3, ERBB4, ERVW-1, ESR1, F9, FABP7, FADS2, FBXL3, FEZ1, FGF17, FGF20, FGFR1, FGFR2, FKBP1A, FKBP5, FMR1, FOXO3, FOXP2, FOXP3, FYN, FZD4, G6PD, GABRA1, GABRA3, GABRA5, GABRB1, GABRB2, GABRB3, GABRG1, GABRR1, GABRR2, GAD1, GAL, GAP43, GCH1, GDNF, GFAP, GHRH, GLO1, GLYAT, GNAL, GNB1L, GNB3, GPR50, GPR78, GPRC5D, GPRIN2, GRIA1, GRIA2, GRIA3, GRIA4, GRID1, GRIK1, GRIK2, GRIK3, GRIK4, GRIK5, GRIN1, GRIN2A, GRIN2B, GRIN3A, GRK2, GRK3, GRM3, GRM4, GRM5, GRM7, GRN, GSK3B, GSTM1, GSTT1, GSTZ1, HCAR2, HCAR3, HIF1A, HINT1, HIP1R, HLA-DRB1, HLA-DRB4, HLA-E, HLA-G, HMGXB4, HPGDS, HSP90B1, HSPA4, HSPA5, HTR1A, HTR1B, HTR2A, HTR2C, HTR3A, HTR3B, HTR4, HTR5A, IFNA1, IFNG, IFT27, IGF1, IGFBP2, IL1B, IL1RN, IL2RB, IL6, IMPA1, IMPA2, IMPACT, INPP1, INS, ISL1, ITGA9, ITGAM, ITIH1, ITIH3, ITIH4, ITPR1, KCNN3, KCNQ2, KCNQ3, KCTD12, KLK8, LARS2, LBX1, LDHA, LHX5, LMAN2L, MAGI1, MAGI2, MAOA, MAOB, MAP2, MAPK1, MAPT, MBD5, MBL2, MC2R, MC5R, MCHR1, MCHR2, MDGA1, ME2, MFGE8, MLC1, MLLT3, MMP10, MMP3, MMP9, MPPE1, MT-ND1, MTHFD1, MTHFR, MTR, NAPG, NCAM1, NCAN, NCOR2, NCS1, NDST3, NDUFV1, NDUFV2, NDUFV3, NEDD4, NEFL, NEFM, NEK4, NFIX, NLGN1, NNMT, NOD2, NOS3, NOTCH4, NPAS2, NPAS3, NR1D1, NR2E1, NR3C1, NR3C2, NR4A2, NRG1, NRG3, NRGN, NRTN, NRXN1, NTF3, NTF4, NTNG2, NTRK2, OPRK1, OTX2, P2RX7, PAH, PALB2, PAWR, PBRM1, PCLO, PCNT, PDE10A, PDE4A, PDE4B, PDE9A, PDLIM5, PDYN, PER2, PER3, PFKFB3, PFKL, PGAM1, PGP, PHETA1, PI4K2B, PIK3C3, PIP4K2A, PIP4K2C, PLA2G1B, PLA2G2A, PLA2G4A, PLA2G6, PLCB1, PLCG1, PLCXD3, PMCH, POLG, POMC, PON1, POU3F2, PPARD, PPID, PPP1R1B, PPP2R2C, PPP3CC, PREP, PRKCI, PRKCZ, PRODH, PROKR2, PSEN2, PSPN, PTGDS, PTPA, RACK1, RAPGEF5, RARA, RASGRF1, RASGRP1, RELN, REN, RFX4, RGS4, RNF41, ROR1, RORA, RTN4, S100A10, S100B, S1PR1, SAT1, SCN8A, SEC24C, SERPINA1, SEZ6L, SFRP1, SHOX2, SIRT1, SLC12A6, SLC17A6, SLC17A7, SLC18A1, SLC18A2, SLC1A1, SLC1A2, SLC1A3, SLC1A4, SLC1A6, SLC20A2, SLC22A16, SLC25A4, SLC39A3, SLC6A13, SLC6A2, SLC6A3, SLC6A4, SMS, SNAP25, SOD1, SOD2, SORCS2, SP4, SP8, SPR, SRD5A1, SRRT, SRSF3, SST, SSTR5, ST3GAL1, ST8SIA2, STAB1, SYN2, SYN3, SYNE1, SYNGR1, TAAR6, TACR1, TAP2, TCF4, TCF7L2, TDO2, TGFB1, TGM2, TH, TIMELESS, TLL2, TLR2, TLR4, TMSB10, TNF, TOM1, TPH1, TPH2, TPO, TRPC7, TSHZ1, TSNAX, TSPAN8, TSPO, TUBA8, UCP2, UHMK1, ULK4, USP46, VAMP2, VAMP3, VAPA, VDR, VEGFA, VGF, VIP, VIPR2, WFS1, WHRN, XBP1, YWHAE, YWHAH, YWHAZ, ZDHHC8, ZNF804A
Column: 13073_2023_1210_MOESM2_ESM.xlsx-TableS9-Bipolar_Disorder

Genes (966): ABHD1, ABHD16A, ABT1, ACD, ACMSD, ACO2, ACP2, ACTN3, ACVR2A, ADARB2, ADCY8, ADGRB1, ADM, ADPRM, ADSL, AGBL2, AGO2, AKAP6, ALAS1, ALDH16A1, ALDOC, ALK, ALMS1, ALPK3, ALYREF, AMBRA1, AMIGO1, AMIGO3, AMT, ANAPC4, ANKHD1, ANKHD1-EIF4EBP3, ANKK1, ANKRD9, ANKS1A, ANKS1B, ANO10, ANP32E, AP1G1, AP3B2, APH1A, APOE, APOM, ARC, ARFGEF2, ARHGAP1, ARHGAP15, ARHGAP19, ARHGAP27, ARID2, ARID4A, ARL17B, ARL8A, ARMC7, ARMH3, ARPP21, ARTN, AS3MT, ASCC3, ASPH, ASPHD1, ATAD2B, ATF4, ATG13, ATP13A1, ATP2A1, ATP5MC1, ATXN1L, ATXN2L, ATXN7, ATXN7L1, AURKB, AUTS2, AVL9, B3GALT4, B3GAT1, BABAM2, BAD, BAG4, BAG5, BAG6, BAIAP2, BBC3, BBX, BCL11B, BCL2L12, BCL7C, BNIP3L, BOLL, BORCS6, BORCS7, BRD3, BRINP3, BRIP1, BSN, BTAF1, BTN2A1, BTN3A2, BTN3A3, BTRC, C16orf86, C1QTNF4, C1QTNF7, C2orf69, C6orf136, C6orf47, CACNA1E, CACNA1I, CACNA2D2, CACNA2D3, CACNB2, CADM2, CALB2, CALN1, CALU, CAMKMT, CAMKV, CAMTA1, CARF, CCDC134, CCDC171, CCDC60, CCDC61, CCDC71, CD40, CDC20, CDH12, CDH13, CDH2, CDH4, CDH7, CDH8, CDHR4, CDK2AP1, CDKAL1, CELF1, CELF2, CELF4, CENPM, CENPT, CENPV, CENPW, CEP170, CEP57, CFB, CGREF1, CHADL, CHCHD3, CHL1, CHMP1A, CHMP2A, CHRM4, CILP2, CISD2, CKAP5, CKB, CLP1, CMTR2, CNNM2, CNTNAP2, COA8, COG8, COPZ2, COX8A, CPEB1, CPEB2, CR1L, CRB1, CRHR1, CSDC2, CSE1L, CSMD2, CSNK1G2, CTBP2, CTC1, CTDP1, CTF1, CTNND1, CTSF, CUL9, CUTA, CUX1, CWC22, CYB561D2, CYP17A1, CYP21A2, CYRIB, CYSTM1, DAB1, DALRD3, DAXX, DCAF4L1, DCAF5, DCAF8, DCAKD, DCC, DDB2, DDN, DDX27, DDX28, DDX39B, DESI1, DGKQ, DGKZ, DHH, DIAPH3, DIMT1, DIPK2A, DISP2, DLGAP2, DMXL2, DNAAF10, DNAAF9, DNAH11, DNPH1, DOCK3, DPEP1, DPF2, DPY19L3, DPYSL5, DRD2, DXO, DYNLL1, DYNLRB1, EDC4, EEA1, EEF1A2, EGLN2, EGR3, EHMT2, EIF2B4, EIF4EBP3, EIF4G1, EIF4G3, ELAVL2, ELOVL1, EMILIN1, EP300, EPHA5, EPHB1, EPM2AIP1, ERBB4, ETF1, EXD2, EXOC4, EXT1, EYS, F2, FAM120A, FAM120AOS, FAM120B, FAM131A, FAM180B, FAM187A, FAM76B, FAM78B, FANCA, FASTKD5, FBXL15, FBXL17, FBXL19, FBXL5, FBXO31, FBXO46, FER1L5, FES, FGFR1, FHIT, FKBPL, FLOT2, FNBP4, FOSL1, FOXA3, FOXN3, FOXO6, FOXP1, FOXP2, FRAT1, FRAT2, FREM1, FSCN3, FSTL5, FTO, FUCA2, FURIN, FZD2, GABARAP, GABBR1, GABRB1, GALNT10, GALNT16, GANC, GATAD2A, GATB, GATC, GBE1, GBX2, GFOD2, GID8, GIGYF2, GIN1, GLT8D1, GMIP, GMPPB, GNAI2, GNAO1, GNAT1, GNL1, GPANK1, GPC6, GPM6A, GPR137, GPX1, GRIA1, GRID1, GRIN2A, GRIN2B, GRK6, GRM3, GRM5, GRM8, GSDME, H1-0, H1-1, H1-2, H1-4, H1-5, H2AC11, H2AC12, H2AC13, H2AC14, H2AC15, H2AC16, H2AC17, H2AC4, H2AC6, H2BC12, H2BC13, H2BC14, H2BC15, H2BC17, H2BC3, H2BC4, H2BC5, H3C1, H3C10, H3C11, H3C12, H3C2, H3C3, H4C1, H4C11, H4C12, H4C13, H4C3, HAPLN4, HARS1, HARS2, HAUS2, HBEGF, HCN1, HEXIM1, HFE, HIRIP3, HIVEP3, HLA-B, HLA-C, HLA-DRA, HLA-DRB1, HLA-DRB5, HMGN4, HNRNPA0, HNRNPD, HPS6, HSD3B7, HSPE1, HSPE1-MOB4, HSPH1, HTR1B, HYAL3, HYI, ICA1L, IER3, IGF2BP1, IGSF23, IGSF9B, IL18RAP, IL34, ILRUN, IMPACT, INKA1, INKA2, INO80E, INPP5J, INSYN1, IP6K1, IPO11, IPO9, IRF3, ISL1, IST1, ITCH, ITIH1, ITIH4, JKAMP, JRK, KANSL1, KCNB1, KCNC2, KCNG2, KCNH3, KCNIP2, KCNIP4, KCNJ3, KCNK3, KCNQ5, KCNS1, KCNS3, KCTD13, KDM4A, KDM4B, KHK, KIAA1143, KIF15, KIF21B, KIF2A, KIFC1, KIRREL3, KIT, KIZ, KLC1, KLF3, KLF7, KLHDC8B, KLHL1, KLHL2, KLHL29, KMT2D, KMT2E, KNL1, KNTC1, L3HYPDH, L3MBTL2, LAMB2, LARGE1, LEMD2, LETM2, LINC02210-CRHR1, LINGO4, LMAN2L, LMBR1L, LMOD1, LMTK1, LONRF1, LPP, LRFN5, LRMDA, LRP1B, LRP4, LRPPRC, LRRC57, LRRC7, LSM1, LTBP2, LY6E, LY6K, LYNX1, LYNX1-SLURP2, MACIR, MACROD1, MACROD2, MAD1L1, MADD, MAEL, MAGI2, MAIP1, MAMSTR, MANBA, MAP1A, MAP1LC3A, MAP1LC3B, MAP2K1, MAPK1, MAPK3, MAPRE3, MAPT, MARK2, MARK3, MARS2, MAU2, MBD5, MBTD1, MCHR1, MCU, MDGA2, MDK, MED27, MED8, MEF2C, MEGF11, MEI1, METTL13, MFHAS1, MFSD2B, MICU1, MIEF1, MLF1, MLH1, MMS19, MNT, MON1A, MRC2, MRPL33, MRPL35, MRPS14, MRPS33, MSANTD4, MSL2, MSRA, MST1, MST1R, MTCH2, MUL1, MUSTN1, MYO18B, MYOC, MZF1, NAA40, NAA80, NAV3, NBEAL1, NCAM1, NCAN, NCOA5, NDST3, NDUFA13, NDUFA6, NDUFAF8, NDUFS3, NEGR1, NEK4, NELFE, NEURL1, NFAT5, NFE2L1, NFIC, NKAPL, NKX2-4, NMB, NMT1, NOB1, NOL4, NOL4L, NOS1AP, NOVA2, NPM3, NPRL2, NPTX1, NQO1, NSD3, NSF, NT5C2, NT5DC2, NTM, NTRK3, NUP160, NUPR1, NUTF2, NYAP2, OGA, OLFM4, OPCML, OR2J3, ORC4, OST4, OTUB1, PACSIN2, PACSIN3, PANK2, PBRM1, PBXIP1, PC, PCCB, PCDH7, PCYT2, PDE1C, PDF, PER1, PEX16, PEX5L, PFAS, PFDN1, PFDN6, PGBD1, PHF1, PHF2, PHF21A, PHF23, PHF5A, PIGL, PINX1, PLCD3, PLCL1, PLEKHB1, PLEKHM1, PLEKHO1, PLPP5, PMM1, PNO1, POLR3H, POM121L2, POP5, POU3F1, POU6F2, PPA2, PPIB, PPM1F, PPM1M, PPP1R13B, PPP2R3A, PPP4C, PRKAG1, PRPF3, PRR11, PRR7, PRRC2C, PRSS12, PRSS53, PRXL2B, PSCA, PSKH1, PSMB10, PSMB8, PSMC3, PTCH1, PTGER3, PTGIS, PTK2, PTK7, PTPRD, PTPRF, PTPRG, PTPRJ, PTPRS, PVALEF, PVR, RABGAP1L, RAD51, RAI1, RALGPS1, RANBP10, RANGAP1, RASSF1, RBFOX1, RBKS, RBM14-RBM4, RBM25, RBM26, RBM4, RBM4B, RBM5, RBM6, RBX1, RCE1, RCOR2, REEP2, RFTN2, RGS17, RGS6, RHCG, RIMS1, RIMS3, RNF111, RNF123, RNF24, ROBO1, ROPN1B, RPL29, RPL5, RPP21, RPRD2, RPS19BP1, RPUSD2, RRAS, RTN4RL2, RUNX1T1, SAE1, SBF2, SCAF1, SCAF11, SCN2A, SDCCAG8, SDK1, SEC11A, SELENOH, SEMA3E, SEMA3F, SEMA6D, SERF2, SERINC4, SERPING1, SETD1A, SETD5, SF3B1, SFMBT1, SGCZ, SH2B1, SH2D5, SH3PXD2A, SH3RF3, SHANK1, SHISA4, SHISA9, SIAH2, SKIC2, SKOR1, SLC10A4, SLC17A1, SLC17A7, SLC25A17, SLC30A9, SLC35C1, SLC35F1, SLC38A3, SLC41A3, SLC44A4, SLC46A2, SLC4A10, SLC4A8, SLC7A6, SLC7A6OS, SLC8A3, SLC9B1, SLURP1, SMDT1, SMIM45, SMTNL1, SNAP23, SNAP91, SNAPC5, SND1, SNF8, SNORC, SNRK, SNTB2, SNX17, SNX22, SNX29, SNX30, SORCS3, SOX14, SOX5, SP4, SP5, SPAG5, SPATA33, SPATS2, SPATS2L, SPCS1, SPHKAP, SPI1, SPINDOC, SPRY2, SPTBN2, SRA1, SRCAP, SREBF2, SRF, SRGAP3, SRSF9, SSBP4, ST13, ST18, ST6GALNAC3, ST8SIA6, STAB1, STAG1, STAU1, STH, STIMATE, STIMATE-MUSTN1, STK4, STON1, STUM, STX1B, STX4, SUGP1, SULF2, SUMO2, SYN2, SYNDIG1L, SYNE1, SYNGAP1, SYT1, SYT16, SYT7, SZT2, TAL1, TAOK2, TAOK3, TAP2, TAPBP, TARS2, TBC1D1, TBC1D5, TCF7L2, TCTA, TEF, TENM2, TET1, TET2, TFAP2B, TGOLN2, THAP11, THEM6, THSD7B, THUMPD3, TIE1, TM6SF2, TMEFF2, TMEM106B, TMEM107, TMEM108, TMEM160, TMEM161B, TMEM163, TMEM178B, TMEM214, TMEM219, TMEM220, TMEM259, TMEM42, TMEM71, TMX2, TNR, TNXB, TOB2, TOLLIP, TOP6BL, TRAIP, TRANK1, TRIAP1, TRIM26, TRIM27, TRIM28, TRIM38, TRIM39, TRMT61A, TSC22D2, TSHZ3, TSNARE1, TSNAXIP1, TSPAN14, TSPAN2, TTBK1, TUBA1A, TUBA1B, TUFM, TUSC2, TYW5, UBA7, UBE2D3, UBE2L6, UBE2M, UBE2W, UBE2Z, UBN1, UBOX5, UBXN2A, UGP2, UHRF2, UNC5D, UQCC5, URI1, USH2A, USP28, USP34, UTP18, UTP25, UTP4, VAMP2, VEGFA, VPS39, VPS45, VPS4A, VPS54, VPS9D1, VRK2, VWA7, VWC2L, VWDE, WDCP, WDR12, WDR46, WDR55, WDR73, WDR82, WHR1, WNT3, WSCD2, WWP2, XKR6, XPNPEP3, XPO1, XRCC3, XRCC6, XRN2, YIPF4, YJEFN3, YPEL4, ZBTB20, ZBTB22, ZBTB9, ZC3H7B, ZCCHC14, ZCCHC7, ZDHHC16, ZDHHC5, ZFHX3, ZFP62, ZFYVE1, ZFYVE21, ZKSCAN4, ZKSCAN8, ZMAT2, ZMYND10, ZNF101, ZNF132, ZNF165, ZNF197, ZNF276, ZNF311, ZNF318, ZNF322, ZNF324, ZNF324B, ZNF383, ZNF408, ZNF420, ZNF438, ZNF445, ZNF446, ZNF501, ZNF507, ZNF512, ZNF527, ZNF536, ZNF568, ZNF585A, ZNF585B, ZNF592, ZNF646, ZNF652, ZNF668, ZNF785, ZNF804A, ZNF804B, ZNF821, ZNF852, ZNFX1, ZSCAN12, ZSCAN16, ZSCAN2, ZSCAN26, ZSCAN9, ZSWIM6
Column: 13073_2023_1210_MOESM2_ESM.xlsx-TableS10_Shared_associated_gene-Gene_symbol

Paper: PMC10364416 (part 2 of 2)
